Gene lists read by software from the paper's tables and supplementary files (Rummagene). Names were converted to human gene symbols, whatever the organism studied; row order is not kept.

Genes (24): TNFAIP3, ATP13A2, WNT6, KCTD20, SLC5A3, LRRK2, NLRP3, MAPK1, IFNAR1, TRPM2, ATG10, SLC39A2, ARHGAP26, KLF4, PTEN, MCL1, SYT1, RAB3IP, IRS2, TRAF5, GBA1, SNCA, SP1, INPP5D
Column: Table_1.XLSX-Sheet2-Gene_symbole
Caption: ion binding. The expression levels of target genes in cell lines were provided in **Supplementary Table 1**  Click here for additional data file

Paper: PMC9902725
